Paper: PMC8527296
Gene lists read by software from the paper's tables and supplementary files (Rummagene). Names were converted to human gene symbols, whatever the organism studied; row order is not kept.

Column: 41577_2021_Article_633.nxml--Gene
Caption: be important for affected families and individuals when thinking about prognosis (Box 2; Table **1**)  Genotypes linked to putative type I interferonopathiesTREX1DNASE2SAMHD1STING1RNASEH2ARNASEH2BRNASEH2CPOLA1ADAR1IFIH1DDX58SKIV2LLSM11RNU7-1PNPT1NGLY1ATAD3AATMDCLRE1CBLMCOPAISG15UPS18STAT2STAT1JAK1C1QAC1QBC1QCACP5PSMB8PSMB4PSMA3PSMB9POMPPSMB10PSMG2PSMB12
Genes (35): RNASEH2C C1QA BLM STING1 NGLY1 DNASE2 C1QB PSMB8 RNASEH2A PSMB9 SAMHD1 C1QC PSMB10 DCLRE1C RNASEH2B LSM11 IFIH1 ISG15 ADAR COPA ACP5 SKIC2 JAK1 POLA1 ATAD3A ATM PSMA3 STAT1 POMP PNPT1 PSMB4 PSMG2 TREX1 RIGI STAT2
